Paper: PMC13678704
Source: Rummagene, which extracts columns of genes from supplementary tables. Genes are given as human symbols even where the study used another organism, and not in the table's order.

Column: v1.xml-TABLE_1-Antigen
Genes (6): NEFH, SLC17A6, GAD2, SLC32A1, VAMP1, SLC17A7
